Source: Rummagene, which extracts columns of genes from supplementary tables. Genes are given as human symbols even where the study used another organism, and not in the table's order.

Genes (18): AKT1, CXCL8, CYLD, IFIH1, IRF3, IRF5, IRF7, MAPK9, NLRC3, NOD1, NOD2, TBK1, TLR2, TLR3, TLR6, TLR9, TRAF3, TRIM25
Column: pone.0100018.s015.xlsx-Table_S10-Unnamed_1
Caption: the transcripts that were interestingly annotated to immune related function (from spleen and kidney) **Table S10**  Details of some immune transcripts identified in Spleen and kidney. (XLSX)  Click here for additional data file

Genes (9): TLR1, TLR2, TLR3, TLR4, TLR5, TLR6, TLR7, TLR8, TLR9
Column: pone.0100018.s006.xlsx-Table_S1-Details_on_the_accession_numbers_of_the_TLR_type_sequences
Caption: comparison and to determine the phylogenetic relationship in this study are listed in the (**Table S1**)  List of the GenBank accession numbers of the Toll-like receptor types, NOD1, NOD2, RIG-I, MDA5 and Urea transporter sequences used to determine the phylogenetic relationship of the sequence of Chiloscyllium griseum . (XLSX)  Click here for additional data file

Genes (7): IFIH1, TLR4, TLR5, TLR6, TLR7, TLR8, TLR9
Column: pone.0100018.s006.xlsx-Table_S1-Unnamed_8

Paper: PMC4067322
